Paper: PMC12466221
Source: Rummagene, which extracts columns of genes from supplementary tables. Genes are given as human symbols even where the study used another organism, and not in the table's order.

Column: mmc1.docx-1-Gene
Genes (6): ACOT6, PLA2G6, GLYCTK, CDS1, ACSBG1, TFAP2B
